Source: Rummagene, which extracts columns of genes from supplementary tables. Genes are given as human symbols even where the study used another organism, and not in the table's order.

Genes (8): COMMD7, DYNLT4, ESR1, HPDL, KLHL38, LIME1, MAEL, UCP2
Column: fgene-11-00301.nxml--Gene
Caption: ESR1, UCP2, and COMMD7 were selected for the construction of the prognostic risk model (**Table 2**)  Generation of the eight-gene panel using forward selection (AIC: Akaike information criterion)COMMD7HPDLLIME1ESR1TCTEX1D4KLHL38MAELUCP2

Paper: PMC7186397
